Paper: PMC7867901
Gene lists read by software from the paper's tables and supplementary files (Rummagene). Names were converted to human gene symbols, whatever the organism studied; row order is not kept.

Column: atm-09-02-120.nxml--Mutant_gene
Caption: two large hepatic cysts with no more than five small cysts in the liver (**Table 1**)  Characteristics of ADPLD patientsPKD2PRKCSHPKD1–PKHD1+PKD1PKHD1GANAB
Genes (5): GANAB PKD1 PKD2 PKHD1 PRKCSH
